Paper: PMC8413130
Source: Rummagene, which extracts columns of genes from supplementary tables. Genes are given as human symbols even where the study used another organism, and not in the table's order.

Column: 41388_2021_1948_MOESM12_ESM.xlsx-Table_S4-Factor
Caption: by analysis of the available chip-seq data using the online web tool Cistrome (Table **S4**)  Supplementary Table S4
Genes (60): AR ATF4 BRD4 CDK8 CDK9 CEBPA CEBPB CEBPD CEBPG CHD4 CTCF ELF3 EP300 ERG ESR1 FLI1 FOS FOXA1 FOXA2 FOXM1 FOXO1 GATA1 GATA2 GATA4 GLIS1 H2AZ1 HES2 HIRA HOXB13 HOXC9 JMJD1C KLF11 KLF5 MAX MED1 MED12 MYC NR2F2 NR3C1 PDX1 PHOX2B POLR2A PPARG RELA RUNX1 RUNX1T1 SMAD1 SMARCC1 SMC1A SPI1 STAT1 SUMO2 TCF12 TFAP2A TFAP2C TRIM28 VDR ZFP64 ZNF750 ZSCAN16

Column: 41388_2021_1948_MOESM14_ESM.docx-0-Protein_Name
Caption: RT-PCR and related primers (Table S5); western blotting and information of selected antibodies (Table **S6**)  Supplementary Table S6
Genes (7): CDH1 ELF3 EPCAM GAPDH ILF3 ITGA2 ZEB1
